Paper: PMC8161805
Source: Rummagene, which extracts columns of genes from supplementary tables. Genes are given as human symbols even where the study used another organism, and not in the table's order.

Column: curroncol-28-00179.nxml--Serum_Number_1
Caption: normal individuals were tested for NOL4 reactivity by western blot analysis. As shown in **Table 2**  Summary of anti NOL4 antibodies in sera from SCLC patients and healthy donorsS13S14S15S16S17S18S19S20S21S22S23S24S25S26S27S28S29S30S31S32S33S34S35S36S37S38S39S40S41S42S43S44
Genes (17): RPS27 RPS18 RPS15 FAU HTR1E RPS19 RPS23 RPS17 RPS28 RPS20 RPS16 RPS26 RPS24 RPS25 RPS21 RPS29 RPS13
